Source: Rummagene, which extracts columns of genes from supplementary tables. Genes are given as human symbols even where the study used another organism, and not in the table's order.

Genes (18): AGO2, AMPD2, DDX6, DNMT1, EED, FPR2, NEIL3, PCBP2, PHF8, POLE2, POM121, REC8, SEC14L1, SERPING1, SETDB2, SFN, TEX9, XPO1
Column: RTH2-6-e12794.nxml--Gene_name
Caption: and downregulated genes involved in the immune response are shown in Tables 2 and **3**  Downregulated genes related to negative regulation of immune responseFPR2SERPING1SEC14L1PCBP2XPO1DNMT1SETDB2DDX6PHF8POM121EEDAGO2SFNAMPD2TEX9POLE2REC8NEIL3

Paper: PMC9445143
